Source: Rummagene, which extracts columns of genes from supplementary tables. Genes are given as human symbols even where the study used another organism, and not in the table's order.

Genes (8): POU5F1, SOX2, NANOG, SPP1, PFKFB4, PDK1, CD44, MMP9
Column: cancers-15-04898.nxml--Gene
Caption: in the previous section, the major pathways of CD44-ICD are detailed here (Figure 2, **Table 1**)  Summary of genes and transcription factors that are activated by CD44-ICDMMP-9OPNCD44CyclinD1PDK1PFKFB4SOX2NANOGOCT4c-MYC

Paper: PMC10572085
